Source: Rummagene, which extracts columns of genes from supplementary tables. Genes are given as human symbols even where the study used another organism, and not in the table's order.

Genes (5): FN1, SREBF1, AIFM2, IFI6, CNTN1
Column: v1.xml-TABLE_I-Unnamed_4

Paper: PMC2650850
